Paper: PMC7849413 (part 3 of 5)
Source: Rummagene, which extracts columns of genes from supplementary tables. Genes are given as human symbols even where the study used another organism, and not in the table's order.

Column: supp_gr.268516.120_Supplemental_Table_S7.xlsx-20201019_table_s05_txt-Unnamed_1
Caption: Supplemental Material
Genes (2485): ANLN, CTSL, ZNF367, XCR1, EMD, CNOT3, POLR3G, NXPH1, HCN1, SMIM9, HOXB6, PTPRD, CA9, TPSG1, WAC, LRRD1, AKAP9, OTC, PRKCG, RHOG, WAS, EZH1, HCFC1, P2RY4, SRP19, NONO, SH3KBP1, ELAC1, LHFPL1, HUS1, C1QTNF3, SNCAIP, NAT8, EIF1, CKS2, STAC, HOXB9, PSD3, MBTPS2, C1QL3, EAF1, PTER, LSM5, RBP4, TEP1, HACL1, SOST, PRMT1, TAF1, CEP120, CXCL8, PTAR1, ARHGAP36, LRRC19, SLX1A, MSRB2, UBE2M, LMAN1, F2RL2, AP3B1, KCND1, ACLY, TRIP13, H2AB1, DIRAS2, CD2BP2, ATP8B4, ZSWIM9, RUSC2, ZNF474, DUSP21, NOM1, HOXA10, EMC10, ENHO, PTTG1IP, NLN, UBE2Z, SLC28A3, MYO5B, TLR5, SKAP2, SRFBP1, IL31RA, ANKRD55, TNS4, NOL6, GARIN5B, NUDT10, ABHD5, SRPK3, ZDHHC3, FBXL17, MYO1D, ZNF628, SULT2B1, CXorf38, KMT5C, CCL21, OSBPL7, CCDC12, MAGEB18, ZNF385D, TOP2B, DCAKD, NUP42, SAT1, POMGNT2, SPIN1, NPHP3, SPIN3, SCN10A, NFIL3, CX3CR1, DHX29, HMGN5, C9orf40, MRPS30, COMMD3, HDAC6, ATP8B1, ZNF652, ACKR2, SPHK2, RNF113A, ANKMY2, CEP72, CDCA7L, MBOAT7, CUL1, ATG10, CRLF2, BAMBI, CLIC2, SYP, PABIR2, RORB, FTSJ1, MAZ, PRSS8, NUPR1, GNA14, RBM10, NREP, GDNF, TRAPPC2, PRR29, SSX4, RPL28, MOSPD1, TMPRSS11A, STAC2, NEK11, DNASE1L1, NDP, KCTD13, PRRG3, HOXA3, ANG, UBE3C, HDAC8, STK26, MLX, GPD1L, RBMS3, IZUMO2, B4GALNT2, PHF8, DNAAF19, RAMP2, SHISA7, STAG2, CNP, RPP25L, CDC27, NSDHL, RIPPLY1, ICA1, IDUA, COX6A2, THAP7, YIPF6, EDA, PLPPR1, TMEM143, DNAJC1, TMEM8B, TMEM106A, LRRC4B, PAGR1, SEZ6L2, SEPTIN1, PDK4, SPEF2, PRKAA1, NT5C3B, PIP4K2B, SNF8, ACTR3B, CCR10, MORC4, ZNF853, WDR48, RPS23, LENG8, MMP25, MALSU1, STEEP1, GRIN3A, PNPO, HAUS1, USP27X, RND2, TLN1, ZC4H2, CD8A, PSMA2, MUC17, SYT3, SLC14A1, HINT1, PYY, SPAG8, CDC42SE2, HTR2C, FMR1, MRPL55, PHKA1, DCAF7, COQ10B, CLDN34, AQP3, HAP1, CD99, METTL17, HOMER1, G3BP2, SAMD14, C1orf35, CENPI, PELO, RTL3, EOLA2, MYRIP, FYB1, ZG16, EBF3, C5orf34, VOPP1, SSX2B, GPR141, ITGA2B, PRLR, MED18, SSNA1, QNG1, SBK1, AMOT, NR1H2, HERPUD2, COPZ2, DMGDH, TNFAIP8, FBXO47, SP4, TMSB4X, BRD10, RPP38, SPINK4, DUSP14, HSPB3, AMER1, ARHGEF39, FAM199X, MAGIX, OSGEP, RALA, GALT, PTH1R, ZNF711, SLC45A2, SCAMP1, FGF16, ASMTL, CALCOCO2, MED14, CDK13, PRR15, FUT1, CHD8, FANCB, UBAP2, TNNI3, CHM, TBC1D5, NPR3, ALS2CL, SLC39A2, SIGLEC15, SETD1A, CHD1, PLGRKT, ARL13A, PPP2R3B, HIRIP3, XRCC4, DCAF12, RAB9A, MAP3K8, HACD1, ACAA2, CDC42EP5, ZDHHC9, POLR1E, TGFBR1, TAC1, CUL4B, SLC44A1, THRA, EFNA5, PLCD3, S100G, ENOX2, PYCARD, TXLNG, PARP2, TBC1D10B, CHST7, CRK, RPS6, INSIG1, PGAP3, ZNF81, RAB39B, EIF2S3, FOXR2, ATF5, PIH1D1, MINDY4, MAGEB1, TMPRSS11B, CELF4, CACNG6, TPPP, TSPYL2, SNX10, CLDN9, PLIN2, SSX4B, CDC20B, TRIM23, CLCN5, STAM, NDUFAF2, MUSK, EOLA1, MAPT, CWC25, EPHA5, CUL2, ARB2A, PAK3, VAMP7, SSX7, RUNDC3B, F8A1, OSBPL3, LYRM7, KIF24, IGFBP3, ADCYAP1R1, CROT, MARCHF10, ABCB5, SH2D4A, TAOK2, INTS6L, NRP1, MAMDC2, ANKRD17, GPX8, CTF1, RPIA, BCAP31, EPC1, ARID3C, MCF2, UNC13B, ITPRID1, GPATCH8, FAM81B, CCRL2, KANK1, EFTUD2, RAX, PLEKHM1, KIF22, SEC22C, TAGAP, ZCWPW2, GLRX5, MECP2, SLC16A7, THSD7A, FERD3L, MSL1, ITGA3, EDA2R, MYORG, PLP1, MPP2, SOCS7, SSX3, CXXC1, BOLA2, TRPM4, ZBTB33, XYLB, MLLT3, XIAP, NKIRAS1, MAGEB17, SLC27A6, RASA1, TTLL6, IFNE, HOXA5, RIMOC1, SVIL, ISOC2, TRA2A, TAF7L, RPS9, SLC9A7, RCVRN, CRHR1, GAL, FANCF, DCP2, AIFM1, DMD, DMRT1, UBA5, SAGE1, GADL1, GNG10, RBFOX1, IGF2BP1, PRR15L, PAM, TTYH1, TMEM108, CDKL2, STK31, PTCD3, GEMIN8, CREM, HOXB4, MAP7D2, SLC25A53, RPGR, TLK2, HHATL, KLHL11, CAPN7, NGFR, NRG1, SRCAP, PLCL2, SLITRK4, IRS4, FMNL1, NDUFA3, ADAMTS19, TOPBP1, AMELX, FRMD3, VCP, MED25, BLOC1S5, VKORC1, ZNF366, ACE, MEOX1, TDRD7, TMEM171, MTX3, VIM, TBC1D8B, ABCB1, SLIT2, CERT1, THAP1, RAI14, TPM2, UTF1, PSAT1, FAM219A, KIF18B, OR13H1, CFAP53, RRAS, VPS16, KCNN2, SHANK1, IMMT, NSA2, TBCA, DMRT3, LMTK3, WNT3A, PNP, FMR1NB, UGT2A1, LHB, ZBED1, BRCA1, RBMX, FLNA, ERCC6L2, DPH3, SLC6A16, VSIG1, LNPEP, RAB33A, WWC3, C1GALT1C1, USP51, FOXD1, AVL9, PDE4D, ATXN7L3, RP9, ASTE1, RAB9B, TCEANC, TRIM27, YTHDC2, AMPH, IFI35, SV2C, TGFB1I1, ITM2A, SCIN, ZNF182, UBE2E2, PAIP1, IL13RA1, REEP1, LRCH2, KIAA1217, ELMO1, BTK, MAP3K14, PLXNB3, UBE2E1, STX4, MAP3K1, PFKFB1, TMEM167A, ATP6AP2, MIEN1, BCAT2, ABHD17B, ATP1B4, BDP1, BFSP2, WDR13, TNS3, BEND2, EPS8L1, FOXB2, GLA, CAPSL, NTF4, PDE8B, RNF180, SNX13, ENC1, DHDH, MTMR1, JAZF1, CSTF2, LARS2, CAAP1, GJD3, LURAP1L, LSM12, HYCC1, KANSL1, RNF20, CEBPZ, EPDR1, ATXN2L, NEUROD2, FKBP10, GUCY2F, SKOR2, POLI, RRAGB, LIX1, LRRC3B, TENT5D, ALG13, VPS13A, RLIM, TRPC5, ZPBP2, CDKL5, ARSB, ARSF, SKP2, SNAP47, GLRA2, PPP4C, ARSL, ITGAX, RS1, KCMF1, DMRT2, RAB18, ARHGAP12, TEX28, NR2F1, MSANTD3, ARL4D, SNX18, SLC6A20, DOCK8, RFPL4A, CFP, CCDC127, KRCC1, STS, SSR4, UBQLN2, ABI3, CORO2A, ITGA9, RANBP3L, TMEM98, IGFBP4, NCBP2L, PASD1, RMND5A, F2RL1, VSIG4, PPP1R12C, HEPH, HOXB7, EGFLAM, GFM2, FAM151B, TNPO1, KLHL15, NLGN4X, AOPEP, GABRQ, WNT3, CPLX4, TRIM69, BICDL2, PAX5, CCDC22, CCDC106, FSD1L, MACC1, NANS, LMNB1, GDA, RPL23, TECRL, SLC1A1, CRHBP, CCR8, MCC, TENT2, NFE2L1, IPO11, GSPT2, SELENOO, TASL, ACE2, CCDC112, STARD8, ELL2, TMEM265, TCF4, PHEX, MUC3B, AKT1S1, BRWD3, ANKIB1, ACVR2B, WDR70, AP2A1, LRRC36, ZNF185, ATOSB, GTF2H2, MRPL35, GHR, CWC27, AHR, GALNT11, HTR5A, CLDN4, BRD9, DLG3, SPIN2B, SUPT16H, UBE2A, RNF38, CSGALNACT1, ARRDC3, CAPN6, BET1, NKIRAS2, HDX, CHMP1B, GSDMB, OSTF1, OSBPL10, PRF1, SLC30A5, TBX21, NRK, FRMD7, SUB1, KIF2A, FATE1, FUT2, RECK, DENND4C, POLK, CDIPT, PDE6B, SLC25A43, PIM2, GPR173, JAK2, FEM1C, PRPS2, OTP, FAM47C, PRXL2C, CSF3, ST8SIA3, AFF2, DDX4, KMT2C, TFPI2, ZNF397, INTS10, SLC12A2, VMA21, MOCOS, CCNH, CHSY3, TBL1X, CASC3, CITED1, KLHL13, CETN3, TAB3, PRICKLE3, SHC3, PCYT1B, CPLX1, TBX6, QPRT, SPACA4, NMT1, CNTFR, RAPGEF5, ZNF804B, APH1A, BRCC3, CEMIP2, THOC2, CLTRN, FAM120C, ENTREP1, MTCP1, PDCD6, SYT5, PSMD10, HSD17B14, KIAA0825, FBXL19, MTAP, PRPF31, RPL10, ERAS, PIK3R4, METTL2A, KPNB1, TSEN34, PLXDC1, UGT2A2, ATP5MC1, ATP5ME, LINGO2, YY2, GZMK, ZFX, GPKOW, ALDOB, ARMC3, ZNF219, DNAAF3, ARK2C, RABEP2, IQGAP2, SH2D1A, SRI, GTPBP6, DPY19L1, RBBP7, VMO1, TTC21A, LMBR1, TPPP2, NAP1L3, NMT2, TAF9B, UMAD1, TRMT10B, BRSK1, DUSP9, ANXA1, SEM1, ATRX, EZHIP, ZNF282, LYSMD3, VPS41, MARVELD2, NALF2, PIP4P1, TFE3, AZI2, STARD4, ATP5F1A, SNRPD1, TMEM267, DOC2A, DCTPP1, C6, TMPRSS11F, AOAH, HAPLN1, RFX3, TIMP1, ARMC5, APBA1, ISOC1, CCDC47, HSDL2, IL1RAPL1, GARIN3, CACNA1F, ONECUT2, UTP14A, TRABD2A, TUBG1, RASGRF2, PLEKHA8, CLXN, ARHGAP27, ASNS, CAST, NMRK1, LARP4B, CKMT2, MRPL50, VPS25, KIAA1958, OTUD1, DYNC1I1, AREG, RPL37, ADGRV1, FTHL17, ARR3, ZC3H12B, USP11, BMX, STEAP2, PTCHD3, ZNF646, KLHL26, TMEM158, POMK, YTHDC1, TLCD3B, TMEM150B, CCNB1IP1, GLOD5, KCNE5, PLPP1, SMAD2, TSNARE1, HCCS, TNNT1, CD37, TOMM7, SLC26A1, SERINC5, TOPORS, DTWD2, NOD1, KLHL18, SSX2, MRPL3, AGTR2, SETBP1, SEMA6A, DDC, ADAM22, NOP10, GTPBP4, MAOB, ZEB1, NPY, IKZF3, BCKDK, TMUB2, TMOD1, PWWP4, APOOL, ITGB8, MPP7, HROB, SEC11C, SMPX, SYT4, GPR50, MPP1, KDELR1, DIPK2B, KDM6A, GAD2, SMIM15, TTC39B, SRPX2, EXOG, TMC2, SLCO4C1, HOXB1, CLASP2, ACER2, PAXIP1, FGF13, GDPD3, GCNT1, MTMR8, KGD4, ABI1, FOXO4, SHOX, HEXIM2, CCDC171, ACO1, EIF2AK3, RADX, ZSCAN31, PLXDC2, LZTFL1, KATNAL2, SLC4A1, CDK14, CLN3, SCAF1, SEMA4D, FGF10, CTNNB1, SULT1B1, ADAMTS12, SNX2, COL6A3, NUCB1, FER, SPMIP4, CHRNA6, SGCE, GAB3, ATP2C1, NKAP, PABPC1L2A, PHF24, C9orf152, TRIL, AOC3, AGTPBP1, VLDLR, GH1, SELENOP, CASP14, GPR143, TTC23L, MAPK3, SMAD4, ISCA1, SUSD5, SLC46A2, MAGEA1, HSPBP1, PPP6R1, GADD45G, SASH3, XIRP1, TCAIM, TTC33, FANCD2OS, IKZF1, ARHGEF28, SOSTDC1, SACK1E, TNFRSF12A, JADE3, EXOC3, TSPAN4, NUDT2, CTPS2, CTDSPL, ASB11, CABP5, OXNAD1, SLC51A, LENG1, SULT1E1, MLLT10, SATL1, SLC10A3, SHH, SPMIP10, NPEPPS, IDNK, STEAP1, KLHL4, HDHD2, SP8, FYCO1, CCDC160, CYP51A1, CNTNAP4, NDUFA1, GLCCI1, RHEB, ZBTB7C, TIMM8A, ALDH7A1, AGGF1, ATP6V0A1, CDX4, CFAP119, ATG12, CCL19, OBSCN, FTL, GATA1, PRODH2, SUGCT, WNK4, AK6, TYW2, FBP1, MRTFA, CCDC43, MAST4, UTP15, LASP1, FAM171A1, UBP1, CRPPA, HEMGN, TMEM238, ASB4, SCN5A, WNT9B, GALNT1, KIF15, ZFYVE16, KCNH4, IL2RG, MARCHF3, PP2D1, BCOR, HINT2, SNX30, CD274, HOXA7, NPSR1, FUNDC2, MAGEB16, PQBP1, DKC1, SLC6A8, MAGEH1, SUPT20HL1, TUSC1, ST8SIA4, ZNF883, FAM187A, DHX8, XKRX, RUVBL2, COL1A1, ZRSR2, STOML2, APOO, TAL2, LONRF3, EVX1, SMARCE1, TWIST1, CRHR2, FOXE1, POC5, NR1D1, ZBTB5, CDKN2B, AKAP14, PHF6, HECW1, SUN3, HMGCR, TMEM185A, PTOV1, TOX4, ITGA8, RAD1, SHROOM4, CYP8B1, GNG11, SECISBP2, MPC1L, MEIOC, TMPRSS11E, MAN2A1, GPM6B, HCRT, GNAQ, TGFBR2, PPIC, SLC25A38, CCDC126, NAPSA, POLR1F, MNX1, ERAP1, KCTD12, FAM3A, LIMD1, NUP62CL, CNGA2, TRO, CD180, BZW2, MYBPC2, ACAA1, IL6ST, ELAVL2, PTGER4, AKAP4, NTRK2, RPRD1A, ZDHHC21, WIPF2, CHIC1, BRS3, ENTPD3, SMIM19, FOCAD, PLS3, PAX6, DAZL, SLC39A12, SNRNP70, ITGAD, MREG, NUB1, GARIN6, TBC1D2, RUSF1, ALPK2, FBN2, FHL1, RPRML, SNAPC3, RLN3, EMB, SAMD9, DLX5, EIF1AX, CAVIN1, NUTM1, MLH1, LOXHD1, ERCC8, RCN3, MTM1, SLC25A13, SREK1, WDR41, PUDP, TICAM2, SCRN2, EXOSC7, PTGES3L, SSBP2, DHRSX, POFUT3, HOXA6, PRTFDC1, PSIP1, HAUS6, PHF14, CA5B, KAT2B, C9, MAP1B, TBC1D17, AARSD1, MAGED1, NAGLU, RAD23B, GAS1, SYN1, KASH5, ADAMTSL1, MALT1, TMEM175, TYRP1, CREB5, SMYD1, TRIM72, CALCR, NAA35, CMTM7, PDK2, TEAD2, RETREG3, F8, TGM4, YME1L1, YPEL3, CCR3, ARX, ACCSL, ARL14EPL, NGLY1, RAB3C, RBM33, ADGRG2, DLX6, MAMSTR, ACP3, NKRF, PRLH, CXorf65, CSRNP1, CDO1, SSC5D, SPAG6, MASTL, ANO10, DYM, MIER3, ITGB1, ZMYND11, OPHN1, RNF112, GGCT, HSD17B4, VCAN, RPSA, KCNH6, FAM117A, CDK16, ZPBP, H2AP, GRIA3, ADARB2, UBTF, MRC1, AGXT2, EOMES, SLC25A46, ZNF668, HOXB5, MTURN, PSMC5, WIPF3, FOXP3, ULK4, NCBP1, CA4, CCDC152, GPC4, TBX22, ARL15, TNFRSF14, WDR36, CPT1C, OFD1, LPAR1, SDHA, HTATSF1, DAPK1, LRRC46, STK17A, TMEM106B, ALG2, RPL36A, PPWD1, RPS4X, PRR14, GAK, KDM4C, C1QL1, CACNG7, IRF3, PITRM1, ADAMTS6, TMIE, LRRC3C, TOP2A, INHBA, BTF3, FHOD3, POLD1, EGFL6, RHOBTB3, TRDMT1, LOX, MVP, MKX, AR, SEC61G, KCNH8, BCLAF3, DGKQ, CCNY, THOC6, CDK5R1, PDIA4, FYRD1, PIP5K1B, TANC2, JUP, NEXMIF, KAT2A, PRRG1, CYTH2, OPN1LW, PUM3, SEPTIN7, MAOA, ZXDB, PLAA, DBF4B, NDRG2, MRPL17, CNOT10, GRWD1, NAT14, PPP1R1B, CDC37L1, ZMYM3, COL28A1, CPLANE1, MFAP4, RAB41, PALM2AKAP2, RPA3, NARS1, MCCC2, SH2B1, POU6F2, GCNT4, ARK2N, HDAC5, CCNB3, RPL27, SYTL5, TCHH, CNPY1, MAP7D3, FRMPD4, TBC1D25, FECH, ZXDA, SMARCA2, NXPH3, ELOVL7, HSD17B3, PDZD2, ESM1, C7orf57, STARD3, SLC12A6, ATP2A1, NEUROD6, LANCL2, IL7R, ZNF532, DCC, FZD1, ITGA1, GJD4, C5orf63, COX7C, KIF9, ELP1, CCR7, RPL13A, ATP6AP1, AGR3, SPMIP6, SNX24, TMEM174, TMEM196, LIFR, PGGT1B, S1PR3, VPS50, VSTM2A, DNAJC21, FANCG, SYK, CCR2, SDHAF3, PIK3R1, WNK3, SLC24A2, TLR7, ZBTB47, PRUNE2, ANOS1, NYX, BCL7C, ETV1, GBA2, WDR44, XG, ANKRD31, CCDC13, CENPH, MEGF10, ODAD2, TIMM17B, TSC22D3, GABRE, SPMAP1, ADCY1, ELF4, TAF1C, EFCAB13, P3H4, SYAP1, EIF3C, FNTA, NR0B1, DCLK3, EREG, ACBD7, GZMA, RIGI, CBLL2, MAGT1, RNF128, TSPAN6, JOSD2, MAPK4, RFK, RIC1, PIGG, GSG1, RIT2, SEC61B, MID1IP1, MAGED2, UBE2R2, LRRFIP2, ARSH, BSPH1, FCHO2, RMI1, ARHGAP6, WDR7, GPR119, DNAH11, FUZ, L1CAM, CENPK, GNL3L, GNGT2, IGBP1, GOSR2, CDK6, MSH3, NNT, PRRT2, PON1, TMEM101, DACH2, FBXO10, ZSWIM6, GALNTL5, MID1, CAMK4, XK, SLC17A7, MRPL45, ALDH16A1, RNF40, SNRK, VGLL1, MTMR12, CSF2RA, UPF3B, NEBL, RNF170, FAM169A, APC, ARSD, PDHA1, TSTD2, RNF32, OGT, PIN4, PTCH1, RPL18, POU3F4, VWC2, CTXN3, TMEM252, GPBP1, BCL2L12, FBXO41, SRPX, OTUD5, FOXI3, GOLPH3, PCGF3, CLDN2, AP3S1, MAPK7, AMMECR1, VAT1, SETD2, H2AB2, LIPG, ZMAT1, EBF4, CDC14B, DBF4, ZNF275, TRIM14, AOC2, ITGA2, CFAP97D1, HOXA9, SDR39U1, HACD4, HMGB3, USP9X, CLEC11A, PIGO, PNMT, MAMLD1, TBX20, PDSS1, VIPR1, AGR2, PHOSPHO1, MSN, SP6, ZNRF2, DGAT2L6, LAS1L, COX6B2, CXorf58, SACS, STARD3NL, GPR34, CCR9, TSR2, FUS, RP2, HNRNPA2B1, ST8SIA6, EPB41L4A, GARIN5A, SH3GL2, PLP2, MXRA5, SLC9A6, ITGAE, CMYA5, BMI1, HS6ST2, UBE2S, DNAJA1, DMXL1, SMC1A, MBNL3, UBAP1, LANCL3, HEXB, GYG2, C10orf67, NDUFS4, RFTN1, METTL6, IFT74, HDAC9, THNSL1, RDH8, ARL5B, RAD17, CHMP5, CCNO, YAE1, NAA10, ASMT, CLTA, TLR8, PTF1A, B4GALT1, SBK3, MTREX, IFNB1, STEAP4, DAB2, PIAS2, SLC12A3, GARS1, BORCS6, RPL14, FANCC, PDK3, DIAPH2, ACBD5, GJC2, PDCD6IP, CLDN12, TEX10, PIP4K2A, EMC4, ASB12, CENPC, CUBN, VWA5A, SLC7A3, CACNB1, PFKP, MAGEB5, SSX1, HSFX1, RAMP3, PTBP3, ABCA1, DUSP3, CPVL, MLANA, PNKP, CXCR3, SETD9, CLDN6, POLR1A, SPIB, ZNF157, TUFM, LVRN, ZSCAN16, PYDC1, TKTL1, PCSK1N, HUWE1, IL13RA2, ADGRG4, AWAT2, EFNB1, CD99L2, ZNF420, ZDHHC15, DRP2, TESK1, MPLKIP, ARHGAP4, ZBTB35, SGCA, MED24, FBXO4, PTGR1, TXNL1, CD19, KAT8, PLCXD3, TARM1, ACAD11, MYH14, SUV39H1, ORAI3, PLK2, MRPL32, DLX4, GPR179, UBL4A, CASD1, MYO3A, APEX1, SUSD1, POLA1, SMYD5, PIK3C3, ZNF608, TRAPPC13, TNMD, TMLHE, SLC35A2, MELK, SH3BP5, PHB1, NTN5, PCSK5, FKBP9, OSMR, CCDC120, CACNG8, CD72, PDZD4, CASK, PTCD2, SPOP, HOXB2, SEPTIN6, MAP3K3, NAIP, SHB, SPMIP7, MRC2, RAB35, RUNDC1, SKIC3, UBA1, SFRP4, COL1A2, GRAMD2B, MEFV, CHMP2A, INVS, JMY, KIF4B, EDIL3, HOXB3, SKIDA1, SCN4A, TMEM232, U2AF2, CNTNAP2, ARHGAP21, PNCK, OXCT1, TMC4, PSMB3, HOXA13, TLE4, LIG1, EFCAB3, KCNC3, CEP78, SLC35D2, KREMEN2, ZBTB45, PLCD1, NFIB, KIAA1143, RIBC1, TRMT2B, BECN1, CXorf49, LIN7B, TMEM35A, DNAJC25, PNMA3, ARAF, LPCAT4, COLQ, SLF1, KLHL40, CYCS, C9orf85, DIMT1, PPP1R17, PGAP4, BTC, ASPDH, GRHPR, MAP3K15, ITGAM, DHFR, EPGN, LPAR4, CLCN4, ZCCHC7, DLX3, NUP155, HOXA11, PTH2, INO80E, SLC25A6, EFHB, DPP6, RNASE4, HEXIM1, DCX, MED12, MPDZ, APLN, SYTL4, ACSL4, ITGB1BP2, MSL3, SGO1, ARHGEF9, EEPD1, CXCR6, FKBP14, PARP8, DNAJB5, SLC25A5, RPS6KA6, RENBP, FZD2, TPGS2, TMEM47, ARF1, INIP, GHRHR, DNAJC7, FZD8, LRRC72, AWAT1, DYNAP, MEOX2, FAM133B, CD40LG, SCML1, ZSCAN30, CDK5RAP3, NOX1, GPC3, CREB3, KLF4, RNF145, HSD3B7, PRSS53, KIF27, MAGEB10, MOCS2, ESX1, ACTL7A, MINAR2, GDPD2, EZH2, GJC1, ERCC6L, RAB5A, SCML2, CBX3, REPS2, ECPAS, ABCB7, OXSM, PRRC1, CNTD1, DOCK11, C18orf32, APBB1IP, GABRA3, ITGAL, MOB3B, C18orf54, TSPAN13, AQP7, DYNC1LI1, ME2, STT3B, RASEF, XRCC2, MEF2C, CDCP1, TRIM36, TMPPE, ASPHD1, MTPAP, SRRM2, FTSJ3, P2RY10, NCAPG2, RAB27B, NSF, TMEM245, FAAH2, SNX12, CARTPT, EIF1B, CCR4, HABP4, PEX1, ATG4A, LENG9, ARPP21, TMEM31, CD5L, CFAP69, GDI1, BNC2, ANKDD1B, NHSL2, COBL, DBP, PPFIA3, UBA6, AVPR2, TMPRSS11D, CORO1A, ARHGEF40, SCN11A, GLI3, TAX1BP1, PLCXD1, PHAX, PPIP5K2, GSDME, PSME3, UPRT, FIZ1, BLVRA, ZNF830, GRN, VILL, RPGRIP1, CACNB2, ARL4A, GCNA, PGRMC1, SHROOM2, SLC1A3, GPNMB, THBS4, POF1B, HSFX2, SMC2, SMARCD2, GIP, GFAP, GRB10, TRANK1, DDX3X, TBKBP1, COMMD10, PLXNA3, FAM50A, TXNDC2, VBP1, WNT9A, TRPM6, CLEC3B, PIGA, PITPNA, DIP2C, KDM5C, CRTAP, SPTLC1, ELOB, RPS6KA3, FH, MED1, SLC35B1, CNTLN, IFNA1, KLHL34, NEK10, DYNLT3, MYL11, RDM1, OXSR1, NUDT12, PJA2, TMEM161B, MEX3C, NBEAL2, COX7B, PRR16, CPNE4, PARM1, HEPACAM2, TRIM28, KRAS, G6PC3, MMGT1, G6PC1, NUDT11, CARNMT1, HAUS7, FIGNL1, SP2, MATCAP2, LPL, DCAF10, TREX2, ZIC3, CFC1B, ZNF444, CHN2, FAM9A, RIOK2, SLITRK2, CHRNB3, RGP1, REEP5, MLLT6, NEDD4L, CCBE1, PIR, EMP3, SERF1A, SHLD3, PKMYT1, KLF9, PLA2G4C, SYNGR4, GRIPAP1, MAGEE1, STAT3, FUNDC1, MOSPD2, ISL1, NR4A3, GARIN4, C9orf72, NADK2, HPRT1, AQP1, LRRC37A, CDC6, VEGFD, KRIT1, STMN1, ACTR3C, JMJD4, ZFAND5, KLF6, CCDC7, TMEM255A, SATB1, HMGCS1, BAX, TCAP, TEK, MSMP, DLEC1, KCNV2, ANKRD28, GLDC, PCDH19, TJP2, DYNC2I1, RAP2C, RFESD, STARD6, ERP44, RBM48, CDK12, CCR5, SLC4A7, FST, XPA, UXT, ARHGEF6, RPL15, ATP11C, SOWAHD, CHST14, DDX42, NYNRIN, HIBADH, RARB, CYLC1, COL6A6, PRPS1, PRDM6, DNAJB6, MRPL10, RPL17, APTX, CCK, DNAJC13, FRRS1L, PCED1A, SLC25A51, UPP1, SPIN2A, CBX1, HOXA4, GJB1, FBRS, PABIR3, MYL4, PTCHD1, NXNL2, SOCS3, NKTR, AP1S2, ATP7A, EGFR, TMEM86B, SMAD7, FAM237B, CHMP3, KCNJ14, BBS9, SLC22A14, PAQR4, APEX2, ARSK, TSKS, GPR174, RBM3, GRB7, CPXM1, NPR2, ENKUR, MACIR, PRADC1, DGKB, HOXA1, RCL1, MRPS27, SLC49A3, ASB16, HOXA2, NT5C3A, FBP2, ARL5C, SPRY3, SLC27A5, IDH3G, NPVF, RAPGEFL1, MPP3, GATAD1, NBR1, SLC6A14, IRAK1, GLRX, TUT7, HTR1A, PNPLA4, TPK1, PCSK1, DCAF8L1, ACBD4, THNSL2, GRIN2D, RASIP1, STX1B, NIPBL, EFHC2, IBA57, UGT2A3, PARD3, DNAI1, ROR2, RAI2, ABCD1, TULP2, F9, TLE1, MYD88, PSMD3, STAT5B, LIMD2, RXFP3, RBM41, RICTOR, ZNF385C, KLHL7, CNKSR2, UHRF2, IDI1, DEPDC1B, ANKRA2, IDS, ACOT9, FRMPD1, MBD1, RBMX2, FREM1, COX18, MCTS1, SLC20A2, HCFC1R1, FXN, AUH, SLC16A2, CER1, TMED7, RUNDC3A, SGF29, PLEKHA4, CFAP47, TNXB, CAMP, PPEF1, NHS, CTIF, INO80C, COL6A5, SLC22A13, ACP4, ORMDL3, THRB, GPR158, BGN, DCTN3, PRAF2, ZFR, WDR37, PPP1R9B, ZNF462, CD79B, ITGB3, MTHFD2L, CDV3, ATP2B3, TMEM38B, TEX11, LHFPL2, FGF21, MIOS, AMACR, IGF2BP3, FKTN, TFPT, SUPT20HL2, SLC5A2, NIPSNAP3A, SULT1C4, MID2, SLC38A5, C1GALT1, CMTM8, IER3IP1, MYADM, SRCIN1, AFM, SLC25A14, RGN, SLC25A40, FAM221A, KCNJ9, PCGF2, MBLAC2, PTPRH, NDUFB11, CCDC68, ALDH1A1, EPOP, USO1, GPR101, NXT2, PGK1, SKA1, GOLM1, GLB1, EPG5, NFATC2IP, ZNF398, BMP15, IQSEC2, TRPM3, ANKRD34B, GORASP1, ZSCAN18, KIF5B, PHKG2, TMC1, FABP1, LMBRD2, AGMO, CYBB, PRKX, EBP, PTPRN2, C7, PRKAG2, OCRL, ST8SIA5, F2R, ARHGAP23, STRADA, IKBKG, P2RY8, MCTP1, KLF8, SIGMAR1, ERBIN, ZNG1A, SAXO1, TOPAZ1, C7orf25, ALDOA, ODAD1, SNX11, SMU1, VIPR2, PDE1C, SLC9A3, PORCN, EPN1, GPR82, TRIM71, SVEP1, FAM171A2, PDZD11, NIM1K, GOLGA4, TSPAN7, BHMT, HOOK3, CHRDL1, GRPR, RPL39, SMC5, GK, SCART1, COL4A5, FAM174A, BTD, BCORL1, GIN1, IGFBP1, RGMB, IL1RAPL2, LAMP2, ELK1, ESYT2, IL11, GYS1, PPP1R9A, REG4, RFPL4B, ZNF630, NR1D2, BRIX1, TMEM187, ZNF41, HSD17B10, ASIC2, WDR45, IL6, FGD1, BAG1, SPAG9, ERMP1, DGKK, IL11RA, SPACA5, GASK1A, FBXL20, C19orf85, SHOC1, KBTBD2, FRMPD3, KAT7, CNTNAP1, ASB9, MALRD1, PHKA2, ITIH6, IL3RA, HOXB8, GLIS3, ETV4, HNRNPK, ALAS2, KLF17, GKAP1, TARS1, COA1, MAGEB6, GRP, NLGN3, RARA, GUK1, RNF103, MBD2, SCRN1, CMC1, JCAD, TMEM215, XPNPEP2, SOX3, TMEM164, DNAAF6, S100Z, PGM5, CCR1, ACOT12, HGSNAT, UBQLN1, NSUN6, SBK2, BMPER, PSMD11, CETN2, TTC5, CYSLTR1, RSU1, HOXB13, NME8, DMBT1, SMS, ZNF674, TENM1, FTH1, CDK7, RPL19, SGTB, PSTPIP2, MINDY3, TACO1, GLIPR2, WDR86, UGCG, AK3, RGS7BP, PCDH11X, PRR12, ADAM11, TOMM5, SREK1IP1, PRRG2, ZCCHC9, KCNA7, KHNYN, PRDX4, SACM1L, G6PD, C18orf21, SMARCA1, FREM3, METTL16, PSMC3IP, SPNS1, GTPBP10, SLC25A39, ODAD4, SKAP1, GNE, SSX5, CMTM6, CA11, PPP1R3F, KIAA1328, PNMA5, AKAP17A, C19orf81, FLT3LG, EN2, FAM156B, CCDC125, CCT7, SLC38A9, NOSIP, ERBB2, COASY, TRAK1, SH3BGRL
